Source: Rummagene, which extracts columns of genes from supplementary tables. Genes are given as human symbols even where the study used another organism, and not in the table's order.

Genes (13): ABHD16A CCL11 CCR7 CD180 DEFA4 HGF JAK3 MAL NOD1 SERPINE1 TLR10 TLR6 XDH
Column: v1.xml-Table_1-Gene

Paper: PMC2980579
